Gene lists read by software from the paper's tables and supplementary files (Rummagene). Names were converted to human gene symbols, whatever the organism studied; row order is not kept.

Genes (60): AKT1, APC, ATR, BLCAP, BRCA1, BRCA2, BRIP1, BRMS1L, CASP10, CASP8, CHEK2, DLC1, ELAC2, ENTR1, EPCAM, EPHB2, ERBB2, FGFR3, FH, GALNT12, HIC2, HRAS, KLF6, KNL1, KRAS, LDOC1, LTO1, LZTS1, MACC1, MLH3, MSH2, MSH3, MSH6, MTHFD1, NF1, NTPCR, PALB2, PALLD, PBOV1, PDGFRL, PIK3CA, PMS2, POLD1, POLE, PTEN, RAD51, RAD51C, RB1, RET, RHBDF2, RNASEL, RTL6, SCAI, SDCCAG8, TGFBR2, TP53, VOPP1, WRN, WWOX, XRCC3
Column: 41598_2020_77674_MOESM1_ESM.xlsx-cancer_related_genes-Unnamed_1
Caption: 60 cancer-related genes in CBD treated FaDu and SCC15 cells found in our analysis (**SI 1**)  Supplementary Table S1

Genes (43): ACVR1, ADAM8, AFAP1L2, ANXA1, APOL3, BLNK, CD40, CEBPB, CXCL1, CXCL2, CXCL3, CXCL8, DAB2IP, ELF3, F2R, F3, HFE, IL10RB, IL1A, IL1B, IL6R, IRAK2, ITGB2, ITGB6, KDM6B, LIPA, MGLL, NDST1, NFE2L2, NFKB2, NFKBIZ, NGFR, NLRP10, PTGS2, PYCARD, RELB, SAA2, SPHK1, THBS1, TNFAIP3, TPST1, TUSC2, ZC3H12A
Column: 41598_2020_77674_MOESM3_ESM.xlsx-inflammatory_response_genes-Unnamed_2; 41598_2020_77674_MOESM3_ESM.xlsx-inflammatory_response_genes-Unnamed_9
Caption: encoding IL-8, IL-6R, NFKBIZ, IL-1R, and PTGS2 were significantly upregulated in our RNA-seq data (**SI 3**)  Supplementary Table S3

Genes (10): ACVR1, ANXA1, BLNK, HFE, IL10RB, KDM6B, LIPA, NFE2L2, PYCARD, TUSC2
Column: 41598_2020_77674_MOESM3_ESM.xlsx-Sheet1-Unnamed_1; 41598_2020_77674_MOESM3_ESM.xlsx-Sheet1-Unnamed_19; 41598_2020_77674_MOESM3_ESM.xlsx-Sheet1-Unnamed_32
Caption: encoding IL-8, IL-6R, NFKBIZ, IL-1R, and PTGS2 were significantly upregulated in our RNA-seq data (**SI 3**)  Supplementary Table S3

Genes (89): ASF1A, ATR, AUNIP, BACH1, BLM, BRCA1, BRCC3, CDC45, CDC7, CDCA5, CDK1, CDKN2D, CHAF1A, CHAF1B, COPS7B, CSNK1E, DCLRE1B, DDB2, DDX11, DTL, EID3, ENDOV, ERCC4, ESCO2, EXD2, FANCG, FANCI, FANCL, FEN1, FZR1, GADD45A, GEN1, GTF2H2, H2AX, H4C1, HMGA2, INIP, INTS3, KIF22, LIG1, LTO1, MDC1, MEN1, MLH3, MMS22L, MRE11, MSH2, MSH5, MSH6, NCOA6, NSMCE4A, OGG1, PARP1, PARP2, PARP9, PAXIP1, PMS2, POLD1, POLE, PPP5C, PTTG1, RAD18, RAD51, RAD51C, RAD52, RAD9A, REC8, RECQL4, REV3L, RFC3, RFC4, RIF1, RPA1, SMC1A, SMC5, SPRTN, TDP1, TENT4A, TICRR, TONSL, TRIP13, TRRAP, UBE2T, UNG, USP1, XRCC3, ZFYVE26, ZNF830, ZRANB3
Column: 41598_2020_77674_MOESM2_ESM.xlsx-DNA_repair-Unnamed_2; 41598_2020_77674_MOESM2_ESM.xlsx-DNA_repair-Unnamed_9
Caption: cell proliferation, and cell migration in CBD-treated HNSCC were also identified by our data (**SI 2**)  Supplementary Table S2

Genes (256): AHR, AKAP8, ANAPC2, ANLN, APBB2, APC, ARHGEF2, ASPM, ATR, AUNIP, AURKA, AURKB, BACH1, BCAT1, BIN3, BIRC3, BLM, BRCA1, BRCC3, BUB1, BUB1B, CAMK2G, CASP2, CASP8AP2, CCNA1, CCNA2, CCNB1, CCNB2, CCND1, CCND2, CCND3, CCNE1, CCNF, CCP110, CDC123, CDC14A, CDC45, CDC6, CDC7, CDCA2, CDCA3, CDCA5, CDCA8, CDK1, CDK5, CDK5RAP2, CDKN1A, CDKN2C, CDKN2D, CDKN3, CDT1, CENPI, CENPK, CENPM, CENPO, CENPP, CEP250, CEP41, CHAF1A, CHAF1B, CHAMP1, CHMP4C, CIT, CNTROB, CPAP, CSNK1E, CUL3, DAB2IP, DBF4B, DDIT3, DDX11, DHFR, DLGAP5, DONSON, DSN1, DUSP1, E2F1, E2F2, ECT2, EID1, EIF4EBP1, ERCC6L, EREG, ERN1, ESCO2, ESPL1, EZH2, FANCI, FBXL15, FBXO5, FEN1, FIGNL1, FZR1, GADD45A, GINS1, GPSM2, H2AX, HAUS5, HJURP, HMGA2, HSPA2, INCENP, INHBA, INTS3, IRF1, JAG2, KIF11, KIF18A, KIF20A, KIF23, KIF4A, KIFC1, KLF11, KLHDC8B, KLHL22, LEMD2, LIN52, LMLN, LTO1, LZTS2, MAD1L1, MASTL, MCM10, MCM2, MCM4, MCM5, MCM6, MCM7, MDC1, MELK, MEN1, MICAL3, MIS18BP1, MKI67, MLH3, MRE11, MSH5, MSH6, MYBL2, MYC, MYH10, NASP, NCAPD2, NCAPD3, NCAPG, NCAPH, NDC80, NEDD9, NOTCH2, NUMA1, NUP210, NUP85, NUSAP1, ORC6, PBK, PCNT, PHF23, PHLDA1, PIM2, PIM3, PKD2, PLK1, PLK2, PLK3, PLK4, POC1A, POLE, POM121C, PPP1R15A, PPP5C, PRC1, PRIM1, PRKAB2, PSMB10, PSMB2, PSMB8, PSMC3IP, PSRC1, PTP4A1, PTTG1, RAB11FIP3, RAB11FIP4, RAB8A, RACGAP1, RAD51, RAD51C, RAD9A, RASSF4, RBL1, RCC1, REC8, RFC3, RFC4, RGS2, RIDA, RIF1, ROCK2, RPA1, RRAGC, RRM1, RRM2, RRS1, SACK1D, SFI1, SGO1, SGSM3, SIAH2, SIK1, SKA3, SKP2, SLBP, SMC1A, SMC2, SMC4, SMC5, SNX18, SNX9, SPAG5, SPC24, SPDL1, SPICE1, SPIRE2, SPRY2, SRC, STIL, STK10, SUGT1, SUV39H1, TACC3, TAOK2, TDRKH, TENT4A, TET2, TFDP1, THBS1, TICRR, TIPIN, TOP2A, TOP2B, TRAPPC12, TRIP13, TUBA4A, TUBB, TUBB4B, TUBGCP5, TUSC2, TXNIP, UBE2C, UHRF2, WDR62, XPO1, XRCC3, ZFYVE26, ZNF318, ZNF830, ZWINT
Column: 41598_2020_77674_MOESM2_ESM.xlsx-Cell_cycle-Unnamed_2; 41598_2020_77674_MOESM2_ESM.xlsx-Cell_cycle-Unnamed_9
Caption: cell proliferation, and cell migration in CBD-treated HNSCC were also identified by our data (**SI 2**)  Supplementary Table S2

Genes (93): AREG, ARHGEF2, ARID2, ASPM, BCAT1, BCL2L1, BMP4, BMPR2, BST2, BUB1B, CCN1, CCN2, CCND1, CCND3, CD40, CDC14A, CDK1, CDK5, CXCL1, CYP1A1, DDIT4, DLGAP5, EDNRA, EGR1, EHF, EPHA2, EREG, ERN1, FGF1, FGFR2, FGFR3, FIGNL1, GINS1, GLI3, GPC4, GRHL2, HMGA2, IL1A, IL7R, IRF2, IRS2, ISG20, ITGA2, JUNB, KAT2A, LAMA5, LGR4, LIPA, MCM10, MCM7, MELK, MET, MKI67, MRE11, MXD1, MYC, NASP, NRG1, NUMBL, OTUD6B, PIM2, PLCE1, PLK1, PTK2B, PURB, RACGAP1, RHBDF1, RRM1, SACK1B, SACK1D, SEMA5A, SIPA1, SIX1, SOX9, SRC, STC1, STIL, TACC2, TACC3, TCF19, TFDP1, TGFA, TUSC2, TWIST1, UHRF2, USP13, USPL1, WNT3A, WNT7A, WNT7B, XBP1, ZFP36L1, ZNRF3
Column: 41598_2020_77674_MOESM2_ESM.xlsx-Cell_proliferation-Unnamed_2; 41598_2020_77674_MOESM2_ESM.xlsx-Cell_proliferation-Unnamed_9
Caption: cell proliferation, and cell migration in CBD-treated HNSCC were also identified by our data (**SI 2**)  Supplementary Table S2

Genes (106): ACVR1, ADAM8, ANLN, ANXA1, APBB2, APC, ARHGAP35, ARHGEF16, ASPM, BIN3, BTG1, CCL20, CCN1, CCN2, CD47, CDK1, CDK5, CELSR1, COL5A1, CXCL1, CXCL2, CXCL3, CXCL8, DAB2IP, DDIT4, EDN1, EFNA1, EFNB2, EGR3, ELMO2, ELMO3, ELP3, ENG, EPHA2, EPHB4, FRK, GCNT1, GLI3, GPC1, HBEGF, HOXB9, IL1B, IL6R, ITGA2, ITGA5, ITGB2, JAGN1, JAK2, LAMA5, LCP1, LPAR1, MATN2, MMP1, NR2F2, NRG1, NRP1, NTN1, NUP85, P2RY1, PAK6, PALLD, PARP9, PAXIP1, PDPN, PHACTR4, PIK3R2, PIP5K1C, PKN3, PLAU, PLCG1, POFUT3, PTK2B, PTK7, PXN, RHBDF1, S100P, SAA2, SACK1D, SDC3, SEMA3F, SEMA4C, SEMA5A, SH3KBP1, SIX1, SLC3A2, SLC9A1, SMO, SNAI2, SOS1, SOX1, SRC, SYNE2, TAOK2, THBS1, TIAM1, TNFRSF12A, TNK2, TNS1, TNS3, TOP2B, TWIST1, TYRO3, USP9Y, VEGFA, VEGFC, WNT7A
Column: 41598_2020_77674_MOESM2_ESM.xlsx-Cell_migration-Unnamed_2; 41598_2020_77674_MOESM2_ESM.xlsx-Cell_migration-Unnamed_9
Caption: cell proliferation, and cell migration in CBD-treated HNSCC were also identified by our data (**SI 2**)  Supplementary Table S2

Paper: PMC7692486
